Paper: PMC11892677 (part 2 of 2)
Gene lists read by software from the paper's tables and supplementary files (Rummagene). Names were converted to human gene symbols, whatever the organism studied; row order is not kept.

Column: pnas.2419818122.sd04.xlsx-Dataset_S4B-Dataset_S4B_List_of_DEGs_for_pair-wise_comparison_using_MAST_with_a_linear_mix_effect_model_in_Emory_cohort_samples
Genes (2304): GPRC5B, CARD11, OMG, OLFM2, SPARCL1, TUBGCP5, ADHFE1, SUMO2, AP2A1, MGAT4C, TAF1D, RTN3, ITGA8, EFNA5, CDH23, PPM1A, PAN3, LYST, MAPK4, MPPED1, CELF2, PIP4K2A, RAB10, HGF, CXCL14, ZFYVE28, SLC25A48, INPP5D, ABCC4, APPL2, GREB1, SEPTIN4, ERCC5, SVIP, RAMP1, CTIF, RASSF8, SLF1, LRCH1, ZBTB7A, CA2, NOLC1, SLIT1, MBP, DOCK7, BLNK, CABP1, RUFY2, HINT3, EDA, CCT5, RHOQ, IL1RAPL1, AZIN2, DSTN, ASIC2, ST3GAL2, PLXDC2, TMEM161B, RGL1, CARF, BCLAF1, MT2A, LUC7L2, SLC4A4, NLGN1, MED13, KIF3C, ZNF133, SH3TC1, IP6K1, SEMA4D, RNF169, CEP112, WDFY3, MDM4, RASGEF1C, SLIT2, PLPP3, MAF, FAM107B, GIGYF2, POU3F2, RPL19, PPIA, JAZF1, PTGES3, TIAM1, ZDHHC9, ADAM10, PSEN1, PAK3, MYBPC1, SLC35F1, LIN52, FAM217B, STAT3, CX3CR1, ST3GAL6, RGS7, UBE2E3, CLNS1A, EML4, ALDH1L1, PNRC1, NFASC, ELOVL5, RORA, EIF4G2, MYOF, USP16, SEMA5A, NME9, KLHDC3, PDE10A, ZMAT1, OSBPL3, HIF3A, ZRANB3, ZC3H12C, KLHL3, TSC22D4, TCEAL4, TPPP, TENM2, BCAS1, SLC1A3, ZFYVE16, CNDP1, DBNDD2, ST6GALNAC3, TRANK1, NDUFC2, ADCY7, ANAPC16, TOX2, MIS18BP1, FDPS, PRKCZ, CRYAB, SMURF1, CDH9, FRMPD4, FBXO32, NALCN, TBL1XR1, TSPYL1, HS3ST4, ITSN1, RPS19, RABGEF1, MAP4K3, LANCL3, KCNT2, SOX6, MGLL, SRCIN1, SRSF11, BASP1, CCK, THSD7A, SND1, DENND5A, DHX8, LRIG1, RASA2, NSMAF, TMTC2, USP24, CLSTN1, ADGRA1, SLC4A7, MYT1L, RBM14, GABARAPL2, TMEM120B, GRAMD1A, RAP1A, SUPT3H, ANKRD11, TRPS1, AEBP2, CDYL2, KMT2A, KCNIP4, CDK18, IVNS1ABP, ARK2C, PBX1, CDIP1, ARHGEF7, RABL2A, MAP4K4, DDX24, EGLN1, HERC1, FXYD7, RIMS2, SPECC1, COL4A5, CHPT1, SLC4A8, BRINP3, UQCC1, ARID1B, TTYH2, CLASP2, DOCK9, NFKBIA, CDH19, SLC6A1, ANLN, BDP1, PLCG2, ANKRD28, DENND11, SCN9A, PCDH11X, ZFR2, HIP1R, SPSB4, MLC1, ATP11A, SCAPER, DCLK1, TIGAR, SRP19, SGMS1, LURAP1L, ARHGAP5, NELFA, TF, NCALD, NFE2L2, ETAA1, MT1M, SH3BGRL, SLC5A3, MAPK8, PRAM1, RHBDF2, MAST3, HERC4, DGLUCY, SCFD2, OLIG2, CRK, MSR1, PYGO1, KCNH8, JPH3, TTC13, HAMP, STXBP6, YWHAZ, ZNF397, ELMO1, MAST1, CSRNP3, PNPLA8, ATP9B, RLIM, DZIP1, POLR2F, CHCHD10, PWWP3A, DOCK4, PRKCE, PKNOX2, LUZP1, EDNRB, ULK2, MAN1A1, MTSS1, PSAT1, FAM193A, AHI1, SLC60A2, SAMD4A, SLC39A11, KAZN, ERBB4, ZBTB16, IGSF21, TGFB2, SH3PXD2A, PICALM, BICDL1, YBX3, SALL3, ATXN2, ATP2B4, CMTM7, PRDX2, RBM6, MCCC2, SPEN, MAP2, TMEM132D, SLC39A12, NOL4, CDH2, NIPAL2, PKIG, PPP2R2C, ICA1L, PPFIA2, L2HGDH, LIMS1, ADGRG1, SPAG9, ITPR2, QRICH1, FHOD3, PPP2R3A, TBXAS1, ADRA1B, DPH6, GJB6, RFTN2, SF3B2, ZZEF1, CRIPT, COX4I1, CMPK1, MORF4L2, CLSTN2, NXPH1, DACH1, GPATCH8, KYNU, MAPT, ALDOC, THRA, TMEM170B, BCAS3, FLI1, FRMD4A, TMEM167A, CLU, PDE7A, QKI, TMEM63A, ERBIN, SORBS2, PBXIP1, ANOS1, TM6SF1, EPHB1, DPP6, MPHOSPH9, CDH20, ABHD18, SH3PXD2B, EIF4G3, ESRRG, CPNE2, PELI2, KLHL24, HSP90AB1, PROS1, ANKFY1, CHST15, SRRM3, PRRG1, OGA, SYNPR, MAP2K2, CFAP47, LRRK1, SERPINA3, FILIP1L, MEIS1, TEX2, AMD1, DOCK1, POM121C, STK10, SDCCAG8, UNC5B, DYSF, PPP1R14A, TRIM33, CDH10, SEC61A2, FOXO1, SYT1, OTOGL, SHTN1, CBX7, BAIAP2, HIVEP3, TCP11L2, YJEFN3, TMSB4X, ZNF609, RIN3, CERT1, ST6GAL2, LYPD6, RAPGEF4, CLTA, CACNG3, TANGO6, ADGRV1, RBM26, TRIB2, PXK, CPLX1, CPQ, ID4, ADK, KLHDC10, UBE4A, SNX29, CSF3R, PDK3, SFXN5, IRAK2, ZMIZ1, MTUS1, PEG3, SMC6, LGMN, TRMT61B, CDH18, CTNNA3, CSMD3, TBC1D1, PAIP2, PPP1R16B, PTN, SPRY4, TMEM117, HSF2, ERMN, SPAST, FTH1, BOC, JADE2, LRRTM4, CCT3, UGT8, WDFY2, LRRC3B, SGCZ, RBM25, CCSER1, NRIP1, RCOR3, PARP1, BRINP1, ENSA, ABLIM3, BACH1, P2RX7, APBA1, GNAS, FGF1, DNER, HERC3, TACC1, GPC6, DOCK3, C12orf75, KIF2A, MEF2C, CAMK1D, PDE5A, KSR2, LAIR1, ADAM23, ARL15, TMOD2, TUBB4A, C1orf21, RANBP3L, CSPG5, EFCAB11, RBBP6, BIN1, POGZ, STARD13, TMCC1, RASGRF2, DIAPH2, CDH8, ACTB, CTNND2, PPP1CC, STK39, PCNX1, KDM3A, KHDRBS3, PCNT, ARHGEF3, CEP97, CIITA, ANKRD33B, CTSS, ACSS1, CASP7, ZNF281, ERICH3, TAGLN3, ITGB4, CSRNP2, CRISPLD2, NEK3, FSTL5, SV2B, VCP, RHEB, SFMBT2, TP53BP1, LDHB, NEK6, DYNC1I1, MXD1, TRIM8, NSD3, ERMP1, TNRC6A, FAM107A, P3H2, TANGO2, TSPYL4, RPL32, KTN1, NFATC2, KIF5B, RGCC, TPD52L1, WDFY4, USP48, DYNLL2, CDR2, LZTS1, ST8SIA4, CLMN, MXI1, EID1, CHID1, SNRPD1, CRYL1, WFS1, IRF8, ADCY9, ABCA8, SIPA1L2, MMD2, KIF13A, AHCYL1, BMPR1A, TBCD, PNISR, BEX3, SIRT2, GPI, FMN1, PRKACB, SLC6A15, MAP7D1, PPA2, ZNF385B, DSCAML1, FGF2, ORC4, DISC1, ABCB1, MRPL3, NDUFS5, SGTB, CERS6, GREB1L, CACNA1C, L1CAM, VPS54, PRDM16, SLC9A9, ABCA10, FGF14, ZNF704, ITGAV, BRWD1, SMG7, HSPA12A, TSEN2, BICRAL, FOXP2, UACA, AGAP3, ABHD3, BLTP3B, WDR49, CARNS1, SORL1, STRADB, PPP3R1, PRMT2, ETFDH, GPLD1, SCAMP5, CYBC1, GSK3A, WBP2, IFNGR1, VAPA, RIMBP2, EPB41, GATAD1, TYW1, ARFGEF3, SORT1, CFLAR, MAN2A1, KCNMA1, EZR, MTIF2, PLXND1, HGSNAT, SLC7A11, ANKUB1, EEF1AKMT2, PHF3, SUSD6, CHRM3, ACTN4, PLCB1, TSPYL2, PTPRQ, KLHL2, GRIP1, YAF2, MED14, SUN2, RUBCNL, EDIL3, ZNF586, DEMA1, AHR, HIBCH, RNF213, SLC8A1, RECK, METTL21A, DSCAM, DNM1, SYK, PLD5, FBXL7, UBE2L3, GLUL, ETV5, HIP1, DCC, NCK2, LPAR1, NRXN1, GALNT13, PADI2, CCP110, CRYBG3, DNAJC13, UBAP2, NAV1, GFRA1, MAP7, PIK3CD, ANXA7, HRH1, TTLL7, WIPI2, WDR43, MRPS6, SESN3, CENPP, ATP1B1, MAST4, ELP2, COX6C, CTSD, KLF15, ANKRD13C, SCN2A, GRID2, KCNQ5, KCNJ10, SPOCK3, GRIK3, MEIKIN, MAP2K4, ATP8A1, PTPN2, KLF12, NELL1, TAF7, CADPS2, GDAP1, EPB41L2, COPE, ANKRD26, OGFRL1, FAT3, GRB2, RABEP1, GALNT9, GAB1, TXNDC16, IGSF11, TAOK3, RPL22, CELF1, ADGRL2, PSD2, EXT1, EPDR1, CPVL, MCF2L, STARD3, RAPGEF1, SLAIN1, ZNF462, GLIS3, PITPNM2, EML1, CLIP4, PIEZO2, FOCAD, SLC38A2, SLC12A2, CDKL1, MNAT1, RAD9A, ARMCX4, OSBP2, SPTBN1, CXXC4, KLHL4, RNF220, FAM171B, SYNE2, MAP7D2, ACACB, STAT4, NCS1, PARN, TMEM232, CCDC50, SPTAN1, COLEC12, POLR2J3, MSRA, SELENOP, SYNM, HDAC4, GPC5, RASGRF1, PDE1C, SLC8A2, RPL13, ST8SIA1, SLC26A4, BMP7, STIM2, ARHGAP23, PHLDB1, MED10, LRRN3, ELF1, NT5E, LHFPL2, INPP5A, IL1RAP, ZBTB37, NCKAP1L, SPTLC1, NPDC1, ANKRD12, ASCL1, PLEKHA5, RBMS1, NEK7, KCND3, C4orf50, LPIN2, SOX4, XRRA1, ZNF618, PDGFC, RGS20, FTL, ATRX, MGAT5B, RBFOX1, TMBIM6, TMEM123, GSAP, ELOVL2, PKN2, UFL1, CAMK2A, FIGN, PSD3, PARP14, P2RY12, TMEM87A, ASAP1, NEFL, NIBAN1, USP53, KIF3A, CSF1R, CCDC3, ADAMTS17, SLC44A1, SYNDIG1, CPEB4, DGKB, ECHS1, BID, GUF1, YEATS2, CSGALNACT1, DIP2A, PRKCSH, LTBP1, HK2, CYP7B1, HSPH1, CTSH, HSP90B1, TLR6, RNGTT, PHKA1, ANKDD1A, HS2ST1, ETNK1, JUN, MACO1, YPEL2, ARID4B, CLDN11, ELP4, RNF149, THADA, GAS7, NR2F1, ANK2, COX5B, SLC38A6, BMPR2, RPS25, CAPN2, GOLGA7, ARK2N, LRATD1, PCID2, KIF5A, MCTP1, LMBRD1, HSPA1A, GATM, ARHGAP22, MATN2, CTNND1, PTMS, AMMECR1, ANKRD44, GRAMD1B, SLC39A10, ATP8B1, SPTBN4, DENND3, IGF2R, SIPA1L1, TTC7B, TADA2A, PI4KA, ZMAT3, SH3RF3, KHDRBS2, AKAP6, KALRN, FCHO2, SRGAP1, PCDH9, PPP2R2B, PFKFB3, MTPN, MT1E, HSPA4, PREX2, SPATA6, IFRD1, BLM, BCAP29, ENO1, THY1, MTSS2, TMEM156, ZNF804A, CA8, MARCKSL1, GRK3, PTPA, EED, TPST1, CD46, RNF10, OPTN, NUP98, CSF2RA, LIMCH1, PREX1, NHSL1, PDS5B, MT1G, BBOX1, NOTCH1, GATAD2B, AGBL4, SRRM1, GLDN, ATP6V1D, PIK3AP1, PTEN, JMJD1C, ST6GALNAC5, SLC30A1, NSD1, LSS, ATF7IP, DGKG, KIZ, MROH7, CSNK1G1, SNTG1, KIAA0930, CADPS, DDAH1, ASAP2, TMEM163, AMER2, WDR59, APLP2, CKB, LRMDA, LIFR, UBE2H, NCAM1, MAPK10, ATP1A1, JAM2, MOK, NTM, SNX32, HOOK3, TCF12, SPRED1, SNRPN, ADGRL1, ATP1A3, FCGBP, PRKAR2A, CPNE8, PARP8, SPTLC2, SLC4A10, PLEKHH2, KANSL1L, CACNA2D1, ZFHX3, SEC14L5, PLCL1, HSPD1, PRKX, BNIP3L, THUMPD1, ANKS1A, POU2F1, ZFHX4, DEAF1, PCNX2, ZMYND8, TIMP2, DLGAP1, NUDT4, SERP1, GAPDH, ABCD2, CPLANE1, ARHGAP35, HNRNPU, DTNA, VCAN, UQCRB, ZNG1E, YAP1, BAZ1B, PRELID2, SNX14, POM121, ANKRD36C, NAV3, ZC3H6, KCNN2, GPSM2, PRKD3, KIAA1217, SLITRK2, CLEC16A, TMTC4, BCL6, ARRB2, PDZD2, ZMAT4, CRB1, ABCA2, STX7, FRMD4B, UXS1, SUMO1, AKAP5, VXN, UBE2QL1, ZNF385D, MAP4K5, MLIP, ANXA4, SLC22A17, JUND, ATP6V0A1, RYBP, KCTD3, DTNB, HNRNPH3, SH3GL2, NME5, B3GLCT, PDE4D, MYO1E, SLC25A16, PDE3A, PRAG1, CYP2J2, TLE4, UCHL3, AASDHPPT, LGR4, GRIPAP1, HTT, RFLNA, B2M, CFL1, ZER1, TP53TG5, MAP4, COTL1, PCSK5, SDC4, DYNLL1, MTMR7, TFCP2, TMEM67, PLEKHA7, EEF1D, GOLGB1, FGD6, RSF1, ATCAY, CDKL5, GRB10, COMMD10, LPP, CACNG4, LMBR1, SFPQ, NKAIN2, MBOAT2, CXXC5, STMN1, BRINP2, PAPOLA, CTBP1, SPON1, GRAMD2B, APOLD1, LCP1, EFEMP1, RALYL, OAT, HSD17B4, HSPA8, FKBP5, FAR1, SLITRK5, PEAK1, PDXK, HNMT, RGS10, STK33, FAM53B, CBLN2, METTL5, SLC22A10, ACER3, ASB3, SLC25A13, FBXL16, UVRAG, NUBPL, BSCL2, MTMR10, MCC, CACNA1A, TOX, NFIB, TMEM100, PRKG1, QTMAN, KLKB1, ERC2, SERF2, TMEM144, ATF7IP2, GSTO1, OLFM3, DDX10, GTF2I, EIF3E, CSRP1, LRRC1, ZNF518A, STK32B, NEBL, PHLPP1, PDZRN3, XPO1, SMARCA1, CEP83, TENT2, VMP1, SPATA13, ZCCHC2, MYO9A, OLIG1, C3orf70, FANCC, MAT2A, MEGF10, PCDH7, DMXL2, B3GAT1, BLTP1, MAP3K1, SHROOM3, CLYBL, AIG1, TGFBR3, CDK19, DYNC1I2, RRBP1, TBC1D4, UNC13A, SGSM1, LDB3, PPP3CA, DNAJB6, AMBRA1, ARF1, ZBTB1, NWD1, TBC1D22A, PTPN9, MTX2, AFAP1L2, ATP2C1, ARHGAP31, HNRNPA2B1, LAMA1, PREPL, DOCK8, UNC79, ZDHHC13, KCNQ1, IL13RA1, FOXN3, ABTB2, URI1, CADM1, UBC, CHD5, PALD1, FAIM2, ATP6V0C, GRIA2, ACSL1, NECTIN3, FBXL17, GPR37, LARP1, CLDND1, KIF1A, SPATA7, FAR2, CDK6, NYAP2, NKX6-2, PTPRC, CNIH3, PDE7B, CD44, WIPF1, MYO6, FAM204A, SLCO3A1, TMCC2, CSMD1, AMOT, ZNF708, ARHGEF10, TLCD4, GNG12, BAZ2B, EFHD2, FAT1, TTYH1, PATJ, CHCHD3, CANX, RYK, ABI2, SEPTIN7, ASIC4, NFKB1, ANK3, HDGF, FMNL3, ADRA1A, GRIN2B, EVI2A, MFSD11, MITF, RPS6KA3, PLA2G4A, SCP2, ZBTB20, CEP85L, PIP5K1B, JAK1, MBNL2, AMN1, CMIP, ROBO2, ZBTB38, PLSCR1, CACNG2, RNASET2, ZKSCAN1, FSTL1, PPFIBP2, FGD2, UCHL1, MERTK, ARMH3, NR2C1, DCAF6, CCDC57, PARP9, RXRA, ATG4C, LIMA1, ITPA, COLGALT2, CPE, ARHGAP26, HDAC5, PIK3R1, RNF144B, FBXO16, MYEF2, RAB6A, MRAS, PRDX1, EIF2B3, SERINC1, SRGAP2B, DNAJB1, MTM1, PPM1E, PHACTR4, GPR37L1, APBA2, CCDC90B, HECW2, PSIP1, MGAT5, AGPAT4, FABP7, PHACTR3, RASSF2, NTNG1, HIPK3, TPR, TSC22D3, ZNF780B, BNC2, STOM, FNDC3A, MCF2L2, TRIM9, ZNF514, MGRN1, TMEFF2, GRK5, LINGO2, GABRA2, ZBED5, SLC49A4, MRC1, SYNE1, PFKP, PTPN1, WDR41, DOCK5, EEF1A2, CYBB, CNTN4, HDAC9, TXLNG, HACD2, ZNF318, DOK5, JAKMIP2, RTTN, PJA2, PKM, UNC5D, ARRB1, CBR4, TRIO, STK17A, AKAP7, SMIM14, LARP7, ABCA5, OLR1, SEZ6L, BCO2, ZEB2, KIAA1755, BRD4, CYSTM1, PIK3R5, IQCB1, HIPK2, SH3KBP1, SIRPA, NDUFAF2, MRTFB, EXOC6, SLC24A3, CACNA1B, SOX5, TLR2, DOCK2, ITM2C, KIF5C, ZNF532, ZCCHC24, OTULINL, THRAP3, NUDT3, PRKRIP1, PTH2R, IL17RA, GOLGA8B, RPN1, NCOA2, SMAP2, RBM47, SGK1, PER3, SLC24A2, COG6, SOD1, DDX3X, MAP3K5, ZXDC, RSRP1, TRIM59, MYO5A, NEURL1, HECTD4, SNAP25, TJP1, ABL2, MRTFA, ITPKB, PSMD4, MMP16, CNP, RPL3, LY96, CRYZL1, TNIK, ZNF91, ZFPM2, GRM3, TMEM165, LRRC8B, CALM2, ADGRL3, UBAP1, CREB5, PLXNB2, CREBRF, ARHGAP21, BANP, LRRTM3, PEA15, FBXO42, FAM222B, SOX10, DNAJA1, MT3, CCDC59, DEK, CMSS1, ZNRF2, CACNA1D, LPGAT1, SORCS3, CARD8, TRAF3, EVA1C, SRRM2, IL17RB, METTL24, FAM199X, SCAI, CTNNA1, IL6ST, NEGR1, NLRP1, CLTB, ADAMTSL3, TSHZ1, DGKZ, RHOT1, RIN2, KCNB2, PTOV1, SCD, MID1, ORC3, TMIGD3, STMN2, SPIRE1, VOPP1, MICOS10, CALM1, LMO3, PTPRD, PLEKHA1, GRIK1, NDRG3, GPR137C, HSP90AA1, ANO5, C21orf91, NUMB, SLC18B1, RBM33, CREBL2, ARHGEF4, PPP3CB, RNF24, RIMS1, IGSF9B, INF2, SENP2, GNG7, NDRG2, KCNJ3, NDRG1, ZNF346, A2M, HSPB1, RFTN1, ELL2, DYNC2H1, SEPTIN3, PAMR1, ASXL3, MEIS2, KDM4B, SUMF1, WWOX, CNTN5, GAB3, PRMT3, ZNF608, BSG, UBE2D2, PLA2G4C, NRGN, RFFL, CYFIP1, PTMA, ZNF98, ASPA, PPP1R13B, STX8, PTGDS, DICER1, PRKG2, ZMYM4, SYN3, GALNT17, CRIM1, FA2H, IFI16, DDHD1, APLP1, UST, USP6NL, AK3, TAFA1, ATP5F1A, CCDC73, SSBP3, SLC36A4, SRSF4, CNTNAP3B, IDH1, PHYHIPL, PIK3C2A, CMYA5, RERG, USP31, EPS15L1, PPP3CC, GLCE, TMT1A, JDP2, ZFAND3, CORO2B, TMEFF1, AOAH, HSPA9, TBCB, CKLF, NSRP1, SOCS6, TRHDE, ZNF248, AKAP12, CCDC7, CAMK2N1, PDE4DIP, FBXL20, RPRD2, LUC7L3, QDPR, RAPGEF2, PRR16, MSANTD2, SNRK, ATP8A2, PHLDA1, NKAIN3, GALNT16, FAM13A, HDLBP, RSRC1, ZNF302, SPP1, CDH4, HMGB1, ZBTB7C, DISP1, SSBP2, GNAZ, EPHA6, PHLPP2, UBE2K, EFHC2, LDLRAD4, MDGA2, RAP1GAP2, TENM3, BTBD3, ARPP21, UGGT2, SLC25A3, LINC02798, ZCCHC14, YY1, PARVA, FAM149A, RHOJ, EGFR, LHX2, IDS, AKT3, MOG, TGFBR1, EEIG1, JAKMIP3, LCP2, R3HDM1, LSM1, MICALL2, TMEM230, FBXL4, TCEAL2, KDM3B, KCNQ3, IQCJ-SCHIP1, IRF2, ABCF1, SMARCA2, CCDC91, YWHAH, ADCY5, CERCAM, BCL2L1, PLPPR1, FGF12, TLK1, WSB1, BEX1, ADCYAP1R1, TOP6BL, ARL6, DIP2C, CYB5R4, AGFG1, MYH9, HIVEP2, NOL4L, RALGPS1, TBC1D9, HTRA1, ATG2B, EYA1, EFHC1, SIN3B, RPS7, LAT2, SLC1A2, ZNF331, PSTPIP2, NLK, HCK, MPRIP, INPP4B, GRIK2, PDE8B, GFAP, NPC1, ATP13A4, LATS1, C2orf72, UBE2O, GDI2, PAM, IL7, GRIN1, DGKI, PTAR1, RPS6KC1, ALCAM, NPAS2, DNMT1, PLP1, GCA, PRKCB, TAOK1, PIK3CB, TAC1, FRAS1, CCND3, MKRN1, ZNF407, WFDC1, RICTOR, IGF1R, CHORDC1, KAT2B, ANKRD6, YWHAG, KIAA0825, TAF3, ARHGAP24, STIP1, MT1X, THRB, ANO4, FUBP1, AP3B2, ATP11B, LSAMP, NDRG4, DPP10, TPM1, ZNF638, CCDC85A, GABRA1, CLK1, ANKRD18A, KIAA0408, RNF130, HIF1A, GPM6B, TBL1X, HSPA2, TMPO, NACA, MIB1, LONRF1, ARHGDIB, SMIM12, SH3GL3, PAWR, FBXO2, GOLT1B, ARAP2, GABRB2, NCKIPSD, NRXN3, MICAL3, ANKRD36, CLCN4, CA11, CCPG1, SEMA3A, NTRK2, KCNJ16, PLCL2, NUFIP2, EPHX1, SLC25A12, DENND1A, PMP22, DKK3, ZHX2, LMTK1, RANBP9, SNCA, PNKD, PTPN14, DLG2, OPRM1, TPK1, EYA2, ENOSF1, MARCKS, PPP1R1B, CD86, DLC1, NCKAP5, GCNT4, GCC2, TMEM168, COX6A1, ZNF280D, LUC7L, GMPR, SF3B1, FAM153A, PLEKHH1, NAA16, RAB11FIP3, SGCD, PCDH17, USP14, RFX3, COG5, PLOD2, RBFOX3, PRKAG2, MAML2, SASH1, FADS2, TCF4, XRN2, ZDHHC21, ACSL3, NECAB1, CTTNBP2, ITPKC, LAMP1, ESCO1, SORCS1, HRH2, KANK1, CNTNAP2, ARHGAP15, CNTN3, CALM3, PITPNC1, GIT2, TMEM184B, GAPVD1, PCF11, RFX2, C10orf90, TAFA2, RAB3IP, PTPRA, NMT2, RFX4, FAM114A1, KAT6B, XKR4, RPS6KB1, MSI2, SLC20A1, KCNMB2, PDXDC1, CCAR1, GABRG1, NBEA, CLIP1, AOPEP, CLDN10, ITGB8, SYT16, DNAH7, PTPDC1, EXOSC6, SLC15A2, SYT10, DAPK1, GRIA4, E2F3, ARHGAP42, SEMA3E, CPED1, S100B, RPS6KA2, S100Z, CRADD, IQCK, SOX2, BOD1L1, TSC22D1, PKP4, LDB2, CHD7, ASCC3, SMG6, SLC5A11, SERINC3, SLC22A23, TAFA5, SYBU, TIMP3, SPRED2, CAPS2, NT5C2, MAN1C1, PRUNE2, DNASE1, MALSU1, REPS2, GLCCI1, DSEL, PSAP, MYH10, PDZRN4, ANP32A, POU3F3, ARHGAP12, CTNNA2, PEX5L, SNTG2, ZFYVE9, MROH1, ALG13, TBC1D12, KCNT1, PTPRE, GMDS, DBI, RBMS3, ZNF721, GSE1, C3, NMNAT3, FAM124A, ETV6, RAC1, TVP23C, ANKHD1, SSB, TGOLN2, BTBD9, FGFR2, MAK, FNIP1, STXBP1, ZSWIM6, LAMP2, POU6F2, P4HA1, RESF1, SDK1, MAP1B, ATP1A2, BCAN, COX7A2, LY86, CDK12, RELL1, RPS20, ALDH2, FNBP1, TIMM29, PPM1K, CTDSPL, CABLES1, GSN, LHFPL6, RAPGEF5, GTF2H1, ALDH3A2, SRI, GOLGA8A, GLI3, HS6ST3, LRP1, CD163, TMEM132C, RUNX1, LRTM1, DAB1, BOK, KCND2, CELF5, RNF150, VWA8, PER2, GBF1, RPS11, NR3C2, GK, SNCB, PON2, RPL14, ZNF536, BDH1, PRNP, NELL2, HP1BP3, ADAMTS2, NUCLEOLIN, ABR, SCD5, C12orf76, FAM81A, KIAA1671, IL18, LDLRAD3, R3HDM2, SPATS2L, LRRFIP1, IK, RPL6, CACNB2, DGKD, NPAS3, RAB14, KCNH1, ZNF626, TMEM47, SOX13, SAT1, SIPA1L3, METTL6, APBB1IP, RAB11A, KIF13B, CYB5R3, WASF3, WHRN, NKTR, SSX2IP, DHX15, ZDHHC11, COMMD1, LRP1B, GOLGA2, TRAK1, UBASH3B, NCOA1, RGMA, RNF145, RPL11, CHST11, FBXW11, L3MBTL4, USP49, CNTNAP4, NNT, SGK3, DNM3, DHRSX, GRIN2A, C1QL2, UBL3, ARL17B, SPOCK2, PLAAT3, FAM133B, CAMKMT, WNT3, SEPTIN8, APOD, CLCN3, IL4R, TTC8, MFF, MIA3, ARPC3, UBP1, STK3, CAB39L, MAP2K5, NEDD4L, CREBBP, GRM7, LRRC4C, ATP10B, CNTNAP5, NDST3, ATRNL1, DPF3, TAF4B, DDX21, RANBP17, TMEM132A, DNM2, RPL24, GRM5, TANC1, DLGAP2, SIK3, SVOP, ITGAX, RNF144A, LPCAT2, MACF1, CCDC136, ERI2, CNTN2, DOCK10, DNAJC6, METRN, COP1, NRCAM, DOC2A, ADAP2, PCSK6, TPT1, BAALC, NCDN, STARD4, HIVEP1, FRMD6, ERI3, NEFM, NUAK1, ARID5B, ST13, AFF3, DENND6A, DOCK11, TARBP1, SQSTM1, PPP1R14C, TENM4, USP15, ANGPTL4, UBA3, OSBPL6, ZFP36L2, GPM6A, PPIP5K1, SGIP1, GANC, VAMP2, RPL37A, PRH1, ROBO1, PPP2R1A, EPHA5, SUSD4, BSN, NCAM2, HPSE2, AHCYL2, HECW1, GLT1D1, DST, APC, PAX6, SEM1, PTK2, TFDP2, MANBA, CHSY3, CCNY, KCNH7, BCL2, ATM, ZNF521, DPYD, SDK2, LANCL1, MPHOSPH8, PLIN5, GOLGA4, TRPM3, CD163L1, VSIR, TMTC1, APCDD1, GABARAP, RNF8, PDE1A, CDH12, GALNTL6, SPATS2, TDRD7, NCOA7, SRP14, ADARB2, MTMR2, BRD3, NBDY, CERS4, DDR2, ABCA1, TACC2, TFRC, YWHAB, CLIP3, KCNC2, PTPRK, ATP2B2, GNAO1, MPDZ, ITGB3BP, SLC2A13, PDE4B, GJA1, BEX4, KCNK13, RHOBTB3, MTHFD1L, RNF6, GARNL3, FOXO3, KLHL8, XYLT1, GPRIN3, DPY19L1, UBE2E2, INPP5B, SLC39A14, ENDOD1, SDC2, PDE3B, PIP5K1A, LCORL, SLMAP, CTTNBP2NL, MAP1A, PSMB2, MBNL1, OPCML, CTBP2, TAF1, REEP5, PRKD1, DNM1L, CACNG8, CPM, STX1B, NDE1, ST18, FNDC3B, UBXN6, CLDN16, CARMIL1, RB1, ELF2, SETD2, SYN1, TSEN15, CCDC88A, ARL6IP1, CPNE5, EEF1A1, RPH3A, TNFRSF10D, ORC2, NPM2, UTRN, HHIP, KIRREL3, ARMC2, ZNF710, NUCB2, GALNT11, PRRX1, FRYL, GNPTAB, AUTS2, HNRNPDL, LEPR, SELENOW, CNOT10, EPB41L1, GAP43, GAS6, LIMK2, LRFN5, SNCAIP, TBC1D10B, TET3, ITGAM, SRGN, DMD, UBB, RAB31, NEK1, PPP6R2, CLINT1, EPB41L4A, FYN, NOL7, ADIPOR2, PRIMA1, LGI1, EFR3B, COMT, IL1RAPL2, KCTD16, RBFOX2, EIF5, IRS2, COL5A3, CACNB4, CD59, TEAD1, ZNF24, PLXNB1, PHACTR1, CADM2, USP4, TRIP11, GABRB1, VWC2, POFUT3, TSLIG1, NAMPT, RYR3, CHDH, TSPAN15, KCNJ6, MAPK8IP2, KLHDC1, CLIC4, ANKRD30BL, TRRAP, BBS2, FEM1C, SPSB1, TANC2, ME3, SETBP1, DLGAP4, RNF182, VSIG4, ITPK1, CDC27, OAZ1, FAM228B, LRRC7, MFAP3L, GNAQ, CRLS1, SH3RF1, RORB, SPOCK1, ITSN2, ACTG1, EIF3H, ADGRB3
